Source: Rummagene, which extracts columns of genes from supplementary tables. Genes are given as human symbols even where the study used another organism, and not in the table's order.

Genes (76): ABCA1, APOE, APP, AQP4, ARF6, ARL2, BACE1, BIN1, C4BPA, CD14, CD19, CD200, CD4, CD44, CD63, CD81, CD9, CHGA, CHGB, CHI3L1, CNTNAP2, CP, CRP, CST3, DEFA1, EEA1, EGF, ENO2, FGB, FLOT1, FLOT2, FOLR1, GABBR1, GABBR2, GAPDH, GRIA1, GRIA2, HMOX1, HNRNPA2B1, HPR, IL13, KLKB1, LAMP1, LGI1, LRRK2, LTF, MAP1LC3A, MAP1LC3B, NLRC4, NLRP1, NOC2L, NPM1, NRIP1, NRK, PARK7, PKM, PRDX2, PTEN, PTGS2, PYCARD, RAB11A, RAB7A, RALA, S100A7, S100A9, SCG3, SEMA4D, SNAP25, SPTAN1, SRD5A2, TAT, TSG101, TUBB3, UCHL1, WDR1, WT1
Column: JEV2-13-12397-s001.xlsx-STable_4_CSF_EV_Proteins-Supplemental_Table_4_CSF_EV_Proteins_by_Gene_and_Protein_Names
Caption: conception of the PubMed database to the query date of 1 September 2022 (Table **S1**)  Supporting Information  Click here for additional data file

Paper: PMC10756860
